Source: Rummagene, which extracts columns of genes from supplementary tables. Genes are given as human symbols even where the study used another organism, and not in the table's order.

Genes (5): C2, C3, DIO2, DIO3, PLEKHM1
Column: biosensors-12-00309.nxml--Sensor_No

Paper: PMC9138522
